Paper: PMC13700723
Source: Rummagene, which extracts columns of genes from supplementary tables. Genes are given as human symbols even where the study used another organism, and not in the table's order.

Column: v1.xml-Table_4-Gene_Symbol
Genes (19): ACACA, ALOX12, CCL22, CCL25, CCR7, CCR9, ELOVL7, ENPP6, GM2A, GRHPR, IL12A, IL1B, IL6, LIPC, LPCAT1, PTGES, SGO1, TNF, TRAF2
